Paper: PMC1828062
Source: Rummagene, which extracts columns of genes from supplementary tables. Genes are given as human symbols even where the study used another organism, and not in the table's order.

Column: 1471-2407-7-39.nxml--SG3
Caption: As shown in Table **3**  Molecular signatures specifying breast cancer subgroups as defined by hierarchical clustering and Chi2 analysisAKT2CDKN1BE4F1EZH2HDAC6MAD2L1PRPRKAR1APTENRXRA
Genes (14): BCL2 CCND1 CDK4 E4F1 ESR1 GATA3 GSTP1 KRT19 MAD2L1 MTA3 PPARGC1A SERPINB5 SLC39A6 ZNF217

Column: 1471-2407-7-39.nxml--SG7
Caption: As shown in Table **3**  Molecular signatures specifying breast cancer subgroups as defined by hierarchical clustering and Chi2 analysisAKT2CDKN1BE4F1EZH2HDAC6MAD2L1PRPRKAR1APTENRXRA
Genes (6): ABCC5 AKT2 AREG EZH2 HDAC6 PRKAR1A

Column: 1471-2407-7-39.nxml--SG9
Caption: As shown in Table **3**  Molecular signatures specifying breast cancer subgroups as defined by hierarchical clustering and Chi2 analysisAKT2CDKN1BE4F1EZH2HDAC6MAD2L1PRPRKAR1APTENRXRA
Genes (7): BCL2 ERBB2 GRB7 IRS1 NCOA3 PPARGC1A SPP1

Column: 1471-2407-7-39.nxml--SG10
Caption: As shown in Table **3**  Molecular signatures specifying breast cancer subgroups as defined by hierarchical clustering and Chi2 analysisAKT2CDKN1BE4F1EZH2HDAC6MAD2L1PRPRKAR1APTENRXRA
Genes (15): ABCG2 BMI1 CDKN1B EPHA2 ERBB2 ERBB4 ESR1 GATA3 GSTP1 IGF1R IGFBP4 MYBL2 MYC SERPINB5 SLC39A6

Column: 1471-2407-7-39.nxml--SG12
Caption: As shown in Table **3**  Molecular signatures specifying breast cancer subgroups as defined by hierarchical clustering and Chi2 analysisAKT2CDKN1BE4F1EZH2HDAC6MAD2L1PRPRKAR1APTENRXRA
Genes (9): AKT2 CDKN1B E4F1 EZH2 HDAC6 MAD2L1 PRKAR1A PTEN RXRA
